Source: Rummagene, which extracts columns of genes from supplementary tables. Genes are given as human symbols even where the study used another organism, and not in the table's order.

Genes (13): GNB3, PDE11A, TCF7L2, RDH5, KCNQ5, RBFOX1, PDE6G, CTNNB1, LRRC4C, TOX, LAMA2, PRSS56, RGR
Column: supplementarytables_r2_ddz294.xlsx-TableS4-Unnamed_3
Caption: Click here for additional data file

Genes (14): BMP4, TYR, FAT3, PLCE1, COL22A1, DNAH11, FLII, LOXL1, PEBP4, LAMA2, FAM13A, DLG5, BMP3, CHD7
Column: supplementarytables_r2_ddz294.xlsx-TableS7-Unnamed_2
Caption: Click here for additional data file

Genes (14): COL2A1, ZC3H11B, GRM5, TYR, LOXL1, EFEMP2, FAT3, PLCE1, TRIM29, DLG5, H1-7, CFAP299, BMP3, COL22A1
Column: supplementarytables_r2_ddz294.xlsx-TableS11-Unnamed_13
Caption: Click here for additional data file

Genes (10): EFEMP2, DLG5, CMSS1, FAT3, COL22A1, BMERB1, GRM5, BMP3, TRIM29, LOXL1
Column: supplementarytables_r2_ddz294.xlsx-TableS13-Table_S13_Significant_gene-based_associations_P_10-5_performed_using_MAGMA_v1_07_and_the_RD_meta-analysis_summary_statistics
Caption: Click here for additional data file

Genes (65): ASB8, MUS81, FAM89B, BANF1, ACSM6, AP5B1, DLG5, LYLDT1, COL22A1, GRM5, CFAP299, SYVN1, LTBP3, CMSS1, SNX32, SF3B2, RNASEH2C, TMEM106C, TOP6BL, EIF1AD, CTSC, TYR, MRPL11, NOC3L, DPP3, OAF, KANSL2, RESF1, CATSPER1, HELLS, PFKM, EFEMP2, OR10AD1, COL2A1, SPDYC, SENP1, FAT3, PLCE1, H1-7, LYPLAL1, FIBP, CTSW, LOXL1, CCS, KATNBL1, C11orf68, RIN1, RAB38, VDR, TRIM29, BMP3, CTSF, MAP3K11, PRKG2, PML, RCE1, CYP2C8, ZNF641, SART1, TBC1D12, CFL1, OVOL1, ZC3H11B, CCDC85B, CAPN1
Column: supplementarytables_r2_ddz294.xlsx-TableS14-Unnamed_2
Caption: Click here for additional data file

Paper: PMC7068119
